Paper: PMC3711101
Source: Rummagene, which extracts columns of genes from supplementary tables. Genes are given as human symbols even where the study used another organism, and not in the table's order.

Column: v1.xml-Table_1-Gene_name2; v1.xml-Table_2-Gene_name; v1.xml-Table_3-Gene_name
Genes (13): AP1S2 APOC1 COPB1 GALNT15 IER3IP1 ITGB1 NCLN PARM1 SACM1L USE1 YIPF2 YIPF3 YIPF4
